Paper: PMC9670758
Gene lists read by software from the paper's tables and supplementary files (Rummagene). Names were converted to human gene symbols, whatever the organism studied; row order is not kept.

Column: pyac061_suppl_supplementary_data.docx-0-Antibodies; pyac061_suppl_supplementary_data.docx-0-MW_kDa
Caption: deparaffinized sections were incubated with 1 of the primary antibodies at 4 °C overnight (**supplementary Table 1**)  Click here for additional data file
Genes (11): ADAM10, BACE1, DLG4, GAPDH, GFAP, IDE, IL6, LRP1, MBP, PSEN1, SYP
